Paper: PMC8442445
Gene lists read by software from the paper's tables and supplementary files (Rummagene). Names were converted to human gene symbols, whatever the organism studied; row order is not kept.

Column: 11689_2021_9378_MOESM1_ESM.docx-0-GENE_SYMBOL
Caption: remains unclear. Similar to KDM5, many of the evolutionarily conserved ASD genes (Supplementary Table **1**)  Additional file 1: Supplementary Table 1. List of 141 orthologs related to ASD high confidence list with their DIOPT scores
Genes (141): KMT2C, CHD3, NIPBL, CTNNB1, TSC2, SHANK2, CHD2, DDX3X, USP9X, AFF2, ARID1B, GIGYF1, NCKAP1, TLK2, ADSL, ZMYND8, TBL1XR1, SCN2A, CTCF, PPP2R5D, CSDE1, SPAST, SMARCA4, SYNGAP1, RORB, CAPRIN1, SETD1A, MEIS2, GABRB2, MBOAT7, PAH, UPF3B, NRXN2, KDM5B, WAC, NLGN4X, MEF2C, VPS13B, DEAF1, BRSK2, IQSEC2, CACNA1A, HRAS, PHIP, NSD1, TANC2, SMARCA2, NLGN2, CASK, FMR1, RIMS1, PSMD12, TM9SF4, SETD2, CNOT3, MED13L, SYN1, LDB1, KDM3B, NR4A2, UBE3A, CHD7, BRAF, NF1, ALDH5A1, LZTR1, SMARCC2, EIF3G, HNRNPU, PTEN, PACS1, EBF3, KDM5C, GABRB3, NRXN3, HDLBP, CIC, ELAVL3, TBCK, BAZ2B, ACTB, TSC1, DYNC1H1, BCL11A, CUL3, HNRNPH2, SRPRA, KATNAL2, DPYSL2, RFX3, DSCAM, ATRX, DIP2A, PTPN11, CHD8, GRIN2B, NLGN3, EHMT1, IRF2BPL, GIGYF2, EP300, AP2S1, KANSL1, TCF4, WDFY3, PTK7, UBR1, GRIA2, CELF4, DLG4, TRIP12, FOXG1, STXBP1, SIN3A, CSNK2A1, GNAI1, CACNA2D3, MKX, SOX5, DYRK1A, CACNA1E, RERE, TRIO, NAA15, PPP1R9B, NRXN1, PPP5C, NUP155, MED13, CREBBP, KDM6B, SLC6A1, PHF12, CORO1A, TAOK1, SCN1A, SCN8A, CACNA1C, ASH1L, NBEA, SLC9A6
